Gene lists read by software from the paper's tables and supplementary files (Rummagene). Names were converted to human gene symbols, whatever the organism studied; row order is not kept.

Genes (775): EPHX4 VOPP1 TEAD1 SON KCNAB2 MXRA7 CAMK1G CACNA1C PAM ZNF503 PDZD4 GNPTAB ADCY3 RO60 LZTS1 CLIP3 RASGRP2 CA11 PPME1 GNB5 LATS2 ULK1 NPAS2 WASF2 FDFT1 MAPRE3 RAB8A B4GALT6 DDX54 CPNE5 DLX6 ATP2B3 KIAA0513 PAPLN TESC PPP4R1 MARK4 AP2A1 SGPL1 SLC9A7 BSPRY TOM1 RAB26 MDH1 NTRK3 CALN1 KCNF1 CALCOCO2 OPA1 GNG12 KAT6A RUNDC3A FGF9 LMO7 NSG2 RHOBTB3 TMEM131L CTNNB1 LPL SPAG9 GNAL PLCB1 OTUD7B PTTG1IP ADAM23 RUNDC3B DDO KIF1B SYTL4 PPP2R1A DLGAP2 BMPR1B AMBN ADAMTS3 IGF2R SLITRK3 GRIA1 ATP5MJ LAMB2 SNN TULP3 HRH3 PHGDH MXI1 CGREF1 ITPRIPL2 EPB41L1 RIN2 FBXO16 RYR2 DPF1 LIFR FAXC ASPHD2 ANAPC4 SERTAD4 FGF14 HDAC1 ZNF395 NGEF ANTKMT LPCAT4 PACS1 SRM PSD PRRT2 UBE2M RCAN2 ECI1 ATP1A1 SRD5A1 ACAP3 CEP350 SH2D5 CDK5R2 TOMM34 PPARA ADGRB2 FOXP1 PCP4L1 NCOR2 SLC16A9 G3BP1 MAPK1 CNFN CAMKK2 INA TMEM200B GLT1D1 DUSP8 MN1 EPCAM RIPOR1 ZC3H12B TMEM74B NUDT11 COCH CLPTM1 WWC3 PLCL2 RALYL SPRYD3 TMEM170A MAP1A SYT3 ATP2B2 POLA1 CSMD1 SYNDIG1L DLC1 TNS1 STAG1 JPT1 FKBP11 ME3 THOC2 PPP1R1A CTXN1 IDS NIPBL ARHGEF17 CBX6 ARHGAP20 UNC5A STAG2 ZNF540 GLS2 NRGN BDH2 CCDC88C STYK1 DAB2IP CSRP1 KRT222 AFF3 ENTPD6 SAMD5 MLF2 LDAH ATP8A2 CAMKK1 RAB6B PACSIN1 CAMK2B IRF2 DIAPH2 RGS7 GABRA4 FIGN DGKB CELF4 GABRB2 SIPA1L1 LARP7 CACNA2D3 PLPPR5 CELF5 PMEPA1 BBX SDCCAG8 CACNB3 NBEA AMER2 RASL12 NSG1 SORCS1 LY6E DNAJC1 C1QTNF4 RAB9B IQGAP1 KCNIP2 JPH1 NPY1R NCS1 CIT NAGPA CDK5R1 RAB3A SERF2 CBFB SH3BP4 ADCYAP1R1 LRP12 ATP2B1 TMEM158 KCNAB1 BRSK2 EXOC6 GUCY1B1 PEG10 MAPK8IP2 LDOC1 MBTPS1 HCN2 PHF3 CDH8 PHYHIP KIAA1549L NPAS3 NIPSNAP1 LGALS1 EYA1 SHANK3 ARF3 PDE1B PPP3CA PAK5 ASAH2B STRIP2 C1orf198 BARD1 SCAMP5 GKAP1 WDR47 CXXC5 ANP32B VEZF1 NECAB2 GNAO1 CBFA2T3 LARGE1 SCN2B NFIB NFIA TANC2 DDX59 OSBPL8 FGFR1 SCN2A YJEFN3 SYT17 NPY5R FCHO2 RABL6 ERBIN P2RX5 RGS14 ERICH3 DEAF1 RIMS3 IGFBPL1 DCX KCNH3 RGS3 GRM5 ZNF664 PIANP KCNA1 CAMTA2 KLHDC3 DRD1 STMN3 SMPD3 CNR1 VANGL2 PDE2A SMAD5 FYCO1 DACH1 FAM107A KLC2 MPPED2 NRXN3 ADGRL1 SCN8A RGS9 RASL10B DENND5B CACNG3 BSN GPATCH2L CHST15 TRIM13 ZBTB5 CASC3 COG2 KCNQ5 YPEL1 ZMAT4 PRAG1 SLC35F1 AEBP1 IQSEC1 PRKCZ NR2F1 CTBP2 SCN3B DNAJC5 LRRC73 RBM20 KCNA4 PHF10 EFR3B ZHX2 RIMS1 TMEM121B ADORA2A EGR3 DGAT2 EPHB6 ELF1 TRERF1 DPP6 TCF4 LRRTM2 BLOC1S5 TRNP1 CYP46A1 SPTB WASF1 EVL KCNQ2 PLSCR4 FGF13 TGFBR3 TBC1D16 PRMT8 MATK KIF3C CAMK4 TP53INP1 LUC7L3 DCLK3 SLC12A5 NEFM GUCA1A GABRB3 EPB41 DLG5 KCNIP4 PPP2R2B SLITRK6 DDAH2 SAMD12 TOB2 ABLIM2 TST TMEM120B KATNB1 FKBP1B C5orf34 PLPPR4 CYFIP2 NEK7 RIMKLA MTF1 FBXL3 B3GNT2 TMEM63C SLC32A1 ACTN1 RNF169 C2CD2L OBSCN GABRD SYNM CDIN1 TAC1 ANKRD40 USP40 CAPN2 RAP1GAP MIA3 PIAS2 USP47 DMXL2 PRKAR2B SOWAHA EXOSC6 SP1 GABARAPL1 CDK5 NCDN INSM1 LBR CACNA1H FRMD6 RBFOX1 DLGAP3 LRRTM1 LAMP5 RIT2 RBP4 MLC1 AGAP2 ARL6IP6 TRA2A SH3RF2 DOK6 FAM168B STRN4 CNTNAP1 ACE CAVIN1 FHDC1 RGS17 TPBG GUCY1A1 STX1B BPTF PAK6 TMEM59L HTR2C DMTN HOMER1 SLC2A13 ADIPOR2 RNF135 SEMA6B AMER3 RBFOX2 LDB2 ZNF302 ANKRD30BL FBXO41 MAP2 RASGRP1 ENTREP1 CLSTN3 PRDX6 SUSD4 ASXL1 ENAH DDR1 OCIAD2 FAR2 GRIA3 DGKI BCL11B MAD1L1 ELMOD1 LHFPL4 ZNRF1 MAML2 CELF1 PPP1R7 DPY19L4 ANKRD34A MANEAL MAL2 UHRF1 RAB40C LRATD1 KMT5B SLC16A10 BAZ1A AVL9 ATRNL1 FOCAD CKAP4 ELOVL4 SYN1 SCAF11 LGALSL JAKMIP1 CACNA1B ROCK2 ARPP19 ADCY5 AARSD1 RIMS2 HSPBP1 BEGAIN ZC3H11A ANO3 HES4 LGALS8 TRANK1 C1orf115 KIF5A ADISSP TCF12 ICAM5 CDR2 SORCS3 HABP4 PTPRO GRAMD2B CDK16 CAMK1D RARB SYT5 ZBTB20 MACROD2 FRY APBA1 GPR6 GNG7 BZW2 ARHGAP19 SLC8A2 IGDCC4 HOOK1 SYNJ1 GAD2 AHNAK CRACDL CHN1 ACTL6B CYRIA PCSK2 SPTBN2 PTMA HSPA12A SEZ6 CAP2 KCNJ4 L1CAM DDN CA12 ZFAND6 FRAS1 PDE7B GPR88 THY1 HMG20B MME PAK2 CRB1 SLITRK4 BCL11A PRKCB TSPAN7 C2orf80 ACACB MMP17 GOLT1A PTPN5 PNISR CACNA1E SPECC1L ST6GALNAC5 ZNF385B FLT4 SPEN NOS1 LRPAP1 RASSF8 TLNRD1 TOMM70 MMD RIC8B JPH4 RBM17 HS6ST2 TNRC6A ACTN2 NPTN NPM2 DOCK3 NDRG4 RNF150 REEP1 VAT1L EIF4A2 EPHA7 DCP1B KL IRF2BP2 LNP1 KLHL21 ITPKA NRSN1 CHRM1 RTN2 PLXNB2 PTPRR SYTL5 PHYHD1 TLE3 EFHD1 RASD2 PCLO PCNT SYNPR PHACTR3 HLF SLC4A3 INPP5A GPR158 VGLL4 TSPAN13 PDE10A LRRC4 PRKD3 KCNH2 CPLX1 PCP4 FKBP1A FZD5 CDH7 LCORL RNF123 PHACTR1 MED13L SORBS2 KATNA1 SV2C HSD11B1L VPS13C ENTPD3 UNC13A DDX23 MAST3 MPP7 ZNF804A PPP1R1B FBXL16 MYLK MYO5A DACH2 HBP1 QNG1 ZC3HAV1 HPCA EGR4 NPC2 MAP7D2 CAMKV DLG4 CALB1 PRKCG FIG4 SORL1 LRRC7 SGIP1 KCNK2 PRR7 MZT1 PBX3 RNFT2 PPP1R16B CORO2B SLC1A6 PPP2R5D CADM3 RNF112 ARHGEF9 CEP95 PARP12 LRP10 RBM6 ADAMTSL3 CALD1 NETO2 SSX2IP PPP1R9B ELAPOR1 UNC80 FAM117A CDK5RAP2 RIMBP2 EPC1 ATP2B4 TTYH3 DRD2 KSR2 CGNL1 ST8SIA3 PKN2 CACNG4 CACNB2 CRYM ARHGAP32 TSPOAP1 SCN4B VCAN SYT2 TMEM45A KCND2 HRAS PPP2R2C KLHL13 PTPRN B4GALNT1 ONECUT2 LTBP1 DYNLT1 CPQ LNX1 TSPYL4 SHANK2 TMEM268 XKR4 TMEM267 REM2 PTPRT ITPR1 RHOBTB2 KHDRBS2 LRP3 GRIN1 PLK2 KIFC2 SCN3A KLHL29 TSPO JPH3 AKAP5 WSCD2 CACNA1A ATCAY CALY PRKAR2A ETV1 FRMPD4 BCL2L11 TRMT13 RGS8 FXYD7 ARHGAP5 DIRAS2 BAIAP2 CPLX2 TMEM250 SERPINB6 NEURL1 MPPE1 F12 PITPNM3 CRMP1 ARPP21 CIB1 UNC79 NSUN6 CX3CL1 KCTD1 MYOT BCR SH3GL2 CNKSR2 RAB15 BTBD8 PRRT1
Column: 41467_2017_353_MOESM2_ESM.xlsx-Phenotype-asscoiated_genes-Supplementary_Data_1_The_list_of_phenotype_associated_genes_in_HD
Caption: Using this approach, we identified 848 genes (termed phenotype-associated genes, PAGs, Supplementary Data **1**)  Supplementary Data 1

Paper: PMC5606996
